Paper: PMC9663826
Gene lists read by software from the paper's tables and supplementary files (Rummagene). Names were converted to human gene symbols, whatever the organism studied; row order is not kept.

Column: 41598_2022_23477_MOESM2_ESM.xlsx-S5-Supplementary_Table_5
Caption: form part of the HipSci or StemBANCC initiatives and are listed in (Supplementary Table **S1**)  Supplementary Tables
Genes (25): C1QA, CD163, CD200R1, COLEC12, CSF1R, CX3CR1, CXCL8, ENOX2, ERCC6, F13A1, GAS6, GPR34, LYVE1, MERTK, OLFML3, P2RY12, PRDM4, PROS1, RNF20, SCLY, TGFB1, TMEM119, TNF, TREM2, VIPAS39

Column: 41598_2022_23477_MOESM2_ESM.xlsx-S6-Supplementary_Table_6
Caption: form part of the HipSci or StemBANCC initiatives and are listed in (Supplementary Table **S1**)  Supplementary Tables
Genes (90): ABI3, ALDOA, APBB1IP, ARL4C, ARSB, BASP1, BIN2, BLNK, C11orf96, CAPZA2, CCL18, CCL4, CCR5, CD37, CD52, CD81, CD83, CD9, CKB, CRYBA4, CRYBB1, CSF1, CTSD, CTSS, CTSZ, CX3CR1, CYFIP1, DUSP2, ECSCR, EEF1A1, EEF1G, EGR1, EPB41L2, EVI2A, F11R, GADD45B, GNAS, GNGT2, GOLM1, GPR34, HEXB, HSPE1, IL1A, ITGAM, ITGB5, LAG3, LAIR1, LAPTM5, LDHA, LDHB, LGMN, LPCAT2, LPL, LRP1, LY86, MARCKS, MIF, OLFML3, P2RY12, PABPC3, PARVG, PDE3B, PHGDH, PKM, PLEK, PLXDC2, PPFIA4, PSAT1, QKI, RGS10, RHOH, RPLP0, SALL1, SCD, SCOC, SELPLG, SERPINE2, SLC12A2, SLC25A5, SOCS3, SOX4, SPARC, SUSD3, SYNGR1, TGFBR1, TMEM119, TNNI2, TREM2, TUBB, VSIR

Column: 41598_2022_23477_MOESM2_ESM.xlsx-S6-Unnamed_6
Caption: form part of the HipSci or StemBANCC initiatives and are listed in (Supplementary Table **S1**)  Supplementary Tables
Genes (165): ADAM33, ADRB2, AFAP1L1, ANXA2, ANXA5, AOAH, AP1B1, AP2A2, AP2M1, AP2S1, APOE, APPL2, ARHGDIB, ARPC3, BIN1, BLVRA, BLVRB, BMP2, BST2, C5AR1, CALM1, CCL2, CCL24, CCL7, CCL8, CCND1, CD163, CD36, CD38, CD86, CDKN1A, CFP, CITED2, CLCN5, CLEC4A, CLEC4C, CLEC6A, CLTA, CLTC, CNDP2, COLEC12, CSTB, CTSC, CYB5A, CYBA, CYBB, DAB2, DBI, DCXR, DHRS3, DOK2, DSE, DUSP1, EDNRB, EGFL7, EHD1, EHD4, EIF4EBP1, EMP3, EPS15, EPS8, ETFB, F13A1, FAM13A, FAM174A, FCER1G, FCGR2A, FCGRT, FOLR2, GABARAP, GAS6, GMFG, GPR65, GPX3, GRAP, H3-3A, HACD4, HFE, HGSNAT, HPGD, HPRT1, HSPA5, IER3, IFI30, IGFBP4, IGSF6, IQGAP1, ITSN1, JUN, KHK, KLF2, KLF6, LAMTOR2, LAPTM4A, LGALS1, LMNA, LRRC25, LST1, LY96, LYL1, LYVE1, MAF, MARCKSL1, METRNL, MNDA, MPP1, MRC1, MS4A6A, MS4A7, MSR1, MTSS1, MYL6, NENF, NFKBIZ, NINJ1, NISCH, NOP10, NRROS, OSBPL9, OSTF1, P2RX4, PAOX, PEAK1, PFN1, PHLDA1, PLA2G7, PLK2, PRDX4, PSMB9, PTPN18, PXDC1, RABAC1, RBFA, RBPJ, RNF130, RTP4, S100A1, SBF2, SDC4, SERP1, SH3BGRL, SH3BGRL3, SLC40A1, SLC9A9, SMAGP, SNX2, SNX3, SNX5, SNX6, STAB1, STARD8, SYNGR2, TAGLN2, TF, TGFBI, TIPARP, TMEM106A, TMEM256, TNFAIP8, TSC22D3, TXNDC17, USE1, VAMP8, WWP1, ZFAND6

Column: 41598_2022_23477_MOESM2_ESM.xlsx-S6-Unnamed_12
Caption: form part of the HipSci or StemBANCC initiatives and are listed in (Supplementary Table **S1**)  Supplementary Tables
Genes (54): ABHD12, ANXA3, ARSB, ASAH1, BIN1, C1QA, C1QB, C1QC, CD63, CD81, CD9, CKB, CLTA, CRYBA4, CRYBB1, CSF1R, CTSB, CTSD, CTSZ, CX3CR1, CYFIP1, EEF1G, GAS6, GLUL, GPR34, GRN, HEXA, HEXB, HMGN1, HPGDS, ITGB5, KCTD12, LAMP1, LDHB, LGMN, LMO2, LY86, MARCKS, MEF2C, OLFML3, P2RY12, PLXDC2, RGS10, RHOB, RNASE4, SCOC, SERINC3, SERPINE2, SPARC, SYNGR1, TGFBR1, TIMP2, TMEM119, TREM2

Column: 41598_2022_23477_MOESM2_ESM.xlsx-S6-Unnamed_18
Caption: form part of the HipSci or StemBANCC initiatives and are listed in (Supplementary Table **S1**)  Supplementary Tables
Genes (110): ADGRE5, AHNAK, ALOX5AP, ANXA1, ANXA2, APRT, ARHGDIB, C19orf38, CAPG, CCND3, CCR2, CD44, CD47, CD52, CD69, CDK2AP2, CDKN2D, CEBPB, CFP, CLEC4A, CLEC4C, CLEC6A, CNN2, CORO1A, CRIP1, CYBB, CYP4F3, CYTIP, DOK2, DOK3, DUSP1, EMB, EMILIN2, EMP3, EPSTI1, F13A1, FCGR3A, FILIP1L, FOS, GLRX, GPR65, GSR, H3-3A, HDC, HP, HPCAL1, ID3, IFI16, IFI35, IFITM3, IGSF6, IL1B, IQGAP1, IRF7, ISG15, ITGA4, ITGAL, KLF2, LGALS1, LGALS3, LILRB3, LSP1, LST1, MNDA, MS4A4A, MSRB1, MYL12B, MYL6, NAPSA, NR4A1, OSM, PFN1, PIM1, PLA2G7, PLAC8, PLAUR, PLBD1, PLP2, PRDX5, PTPRC, RAC2, RARA, RBMS1, RNF213, RPL38, RTP4, S100A10, S100A11, S100A4, S100A6, SAMD9L, SAMHD1, SELL, SH3BGRL3, SMPDL3A, SP140, SRGN, STAT1, STK17B, TAGLN2, TALDO1, TGFBI, THBS1, TSC22D3, TSPO, TYROBP, UNC119, VIM, XAF1, ZBP1
